Gene lists read by software from the paper's tables and supplementary files (Rummagene). Names were converted to human gene symbols, whatever the organism studied; row order is not kept.

Genes (19): SLC6A12, SLC6A5, SLC6A20, SLC6A16, SLC6A13, SLC6A1, SLC6A9, SLC6A2, SLC6A8, SLC6A6, SLC6A15, SLC6A7, SLC6A19, SLC6A4, SLC6A17, SLC6A11, SLC6A18, SLC6A14, SLC6A3
Column: v1.xml-Table_1-HumanGene

Paper: PMC3602807
